Source: Rummagene, which extracts columns of genes from supplementary tables. Genes are given as human symbols even where the study used another organism, and not in the table's order.

Genes (23): ARNT, BRCA1, BRD4, E2F1, E2F4, EGR1, ELF1, EP300, FOXM1, GABPA, HIF1A, JUN, KDM5B, KLF4, MAX, MED1, NR2F2, NRF1, POLR2A, SIN3A, SPI1, TFAP2C, XBP1
Column: Table_1.xls-B_GOLT1B_TFs-TF
Caption: experimentally confirmed transcription factors of GOLT1B in breast tissues using the hTFtarget database ( **Supplementary Table S1**)  Click here for additional data file

Paper: PMC8815109
